Paper: PMC12514017
Gene lists read by software from the paper's tables and supplementary files (Rummagene). Names were converted to human gene symbols, whatever the organism studied; row order is not kept.

Column: 41467_2025_Article_63829.nxml-Table_4-Gene
Genes (8): ESRRA NR3C1 NR2C1 NR1D1 ESRRB NR3C2 PPARD ESRRG

Column: 41467_2025_63829_MOESM1_ESM.docx-4-Gene
Genes (29): OR2L3 OR10C1 OR10H2 OR2H1 OR52W1 OR10A2 OR2AK2 OR1J4 OR2L13 OR2H2 OR5L2 OR13A1 OR1E1 OR2AG2 OR8B12 OR4D2 OR6C65 OR5H1 OR4K2 OR2M7 OR2L8 OR11A1 OR2A14 OR3A1 OR6M1 OR2T6 OR3A2 OR4D6 OR2A2

Column: 41467_2025_63829_MOESM1_ESM.docx-6-Gene
Genes (7): PPARD NR3C1 ESRRA NR3C2 ESRRG NKX3-1 NR2C1

Column: 41467_2025_63829_MOESM1_ESM.docx-7-Gene
Genes (10): RORB NR2C1 PPARD RORA NR1D2 ESRRA ESRRG NR1D1 NR3C2 NR3C1
